Gene lists read by software from the paper's tables and supplementary files (Rummagene). Names were converted to human gene symbols, whatever the organism studied; row order is not kept.

Genes (7): DIO1, DIO2, GPX1, GPX4, SELENOP, SELENOW, TXNRD1
Column: v1.xml-Table_4-Gene

Paper: PMC7188190
